Paper: PMC13772456 (part 2 of 12)
Gene lists read by software from the paper's tables and supplementary files (Rummagene). Names were converted to human gene symbols, whatever the organism studied; row order is not kept.

Column: 12957_2026_4546_MOESM3_ESM.csv--Unnamed_7
Genes (659): AARD, AASDH, ABCA10, ABCA5, ABCB6, ABHD11, ABHD13, ACAP1, ACIN1, ACO2, ACTL10, ACTR8, ADCK1, ADCY3, ADNP, AGO3, AGTR1, AIFM2, AKAP11, AKAP5, AKIRIN1, AKR7A3, ALKBH8, ALPK1, ANKRD13C, ANKRD45, AP2A1, AP4B1, APBA3, API5, APLN, APLP1, APOBEC3G, APOC1, ARFGEF1, ARHGAP30, ARID1A, ARID4A, ARID4B, ARMC12, ARMCX1, ARRDC3, ART3, ARV1, ASH1L, ATN1, ATP10D, ATP11B, ATP5F1D, ATP5PB, ATP6V0D2, ATP6V1C1, ATXN7L3, B4GALT7, BAIAP2, BCAP31, BCL6B, BCL7B, BIRC6, BIVM, BLOC1S4, BLTP1, BNIP1, BNIP2, BOLA1, BORCS5, BPTF, BRF2, BSCL2, BTBD6, BTBD7, BYSL, C10orf88, C11orf21, C16orf54, C19orf44, C1R, C1orf162, C2orf69, C4orf33, C4orf46, CACFD1, CACHD1, CALCOCO1, CALM3, CALR, CAMSAP1, CAPG, CAPN14, CAPN7, CARD11, CARNMT1, CATSPER2, CBFA2T2, CBFB, CBL, CBR4, CC2D2A, CCDC112, CCDC148, CCDC157, CCDC90B, CCDC9B, CCM2, CCNB1IP1, CCNE2, CCNJ, CCNL1, CCNT2, CCNY, CCT4, CCZ1, CD14, CD19, CD1E, CD2, CD2AP, CD300LF, CD37, CD53, CD79A, CD80, CD93, CDC34, CDC37, CDC40, CDCA5, CDK5, CDK5RAP2, CDKN1A, CENPF, CENPM, CEP131, CEP162, CFAP119, CFAP410, CFL1, CHCHD1, CHCHD10, CKLF-CMTM1, CKS2, CMBL, CNNM2, CNNM3, CNR1, CNRIP1, CNTNAP3B, COG3, COL25A1, COL5A1, COPE, CORO1A, CPAMD8, CPD, CPEB4, CPED1, CPLANE1, CPNE3, CPSF1, CREB3L1, CRIM1, CRISPLD1, CSAG3, CSNK1E, CSPG4, CSTF2, CTDNEP1, CUL4B, CUL7, CXCL9, CYP1B1, CYP2D7, CYP2S1, CYP51A1, DACH1, DAPK3, DBT, DCAF8, DCTN4, DDX19A, DDX21, DEK, DENND4C, DGCR6, DGKH, DHH, DIAPH3, DLGAP5, DLL3, DLX2, DNAJC16, DNAJC25, DNAJC8, DRAM2, DRC9, DTX2, DUS2, DUSP11, ECHS1, ECPAS, EEIG1, EFL1, EGLN1, EID2, EIF3H, EIF4A2, EIF4E, EIF4ENIF1, EIF4G2, ELL2, ELN, ENAH, ENTR1, ENTREP3, EPC2, ERCC5, ERG, ERG28, ESRRA, ETFRF1, ETHE1, EVC, EXOSC3, F13A1, FAM120C, FAM53B, FAM76B, FAM86B1, FBH1, FBP1, FBXL18, FBXO22, FBXO43, FBXO7, FCGR1A, FCRL3, FHIP1B, FHL3, FIBIN, FIGNL1, FKTN, FOXO3, FOXRED1, FREM1, FSD1L, FTSJ3, FUNDC2, FUZ, G6PD, GAB2, GABARAPL2, GALNT16, GALT, GATAD1, GBP4, GBP5, GDI2, GEMIN2, GET4, GID8, GLI2, GLMP, GNA13, GNG2, GNL1, GNPAT, GOLGA7B, GPBP1L1, GPRASP1, GRHPR, GRINA, GRPEL1, GSS, GTF2H4, GTF3C1, GZMH, H2AC6, H2BC18, H2BC4, H3-3B, HACE1, HAUS8, HCK, HDAC6, HDAC8, HDGFL2, HJURP, HMOX2, HNRNPA1L3, HOPX, HOXB6, HP1BP3, HRAS, HSCB, HSF1, HSF2, HSPB7, HYAL2, HYOU1, ICA1L, IDH3B, IFIT1, IFNAR1, IFT52, IGSF11, IL16, IL20RB, INTS8, IP6K1, IPO5, IRF3, ITFG1, ITGA1, ITGB3, ITIH5, JARID2, JCAD, JTB, KCNAB1, KCNAB2, KCNIP3, KCNJ13, KCNK7, KCTD21, KCTD9, KDM4A, KDM4C, KDM5B, KIAA2013, KIF18A, KIF1C, KLHDC3, KLHL15, KLHL21, KLHL42, KMT2B, KMT2D, KNOP1, KRI1, KRT6B, LACC1, LARP7, LENG8, LETMD1, LIMS1, LOXL3, LSM10, LTA, LTV1, LYPLA1, LYST, MACF1, MAGEA3, MANBAL, MAPKAPK5, MARCHF9, MATR3, MBD2, MC1R, MCF2L, MCM3AP, MCUR1, MED1, MED17, MED22, MED31, MED8, MESD, METAP2, METTL18, METTL3, MFAP5, MINDY2, MKNK1, MORC3, MPV17, MRPL2, MRPL4, MRPS15, MRPS33, MT-CO1, MT-ND1, MT1G, MTFP1, MTPN, MTX1, MTX2, MVK, MYBBP1A, MYL6, MYO1F, NAA30, NAPB, NATD1, NAXD, NAXE, NCAPG, NCS1, NDUFA3, NDUFAF6, NDUFS3, NDUFS4, NEDD4L, NELFCD, NFATC3, NFE2L1, NHSL2, NKAPD1, NLRC5, NMNAT2, NNMT, NOC3L, NOL8, NOP58, NOTCH2, NOTUM, NR1I3, NTPCR, NUDCD1, NUDT4, NUFIP2, NUP88, OASL, ORC3, OSMR, OST4, OTUD5, P3H4, PABPN1, PAIP2, PAPSS2, PARP1, PARS2, PBX2, PCDHB10, PCDHB2, PCDHB8, PCED1B, PCOLCE, PDCD10, PDIA3, PDIA5, PDPN, PDS5A, PEX13, PHKG2, PHYKPL, PIP4K2A, PIP5K1A, PLAUR, PLCG1, PLD1, PLEKHB2, PLK1, PNKD, PNPLA2, PNPLA3, POC1A, POLD3, POLDIP3, POLR2M, PPP1R35, PPP2CB, PPP2R2A, PRC1, PRCC, PRIM2, PRPF31, PRPF38B, PSENEN, PSMB7, PSMD14, PSMD6, PTCHD4, PTN, PTP4A2, PTPDC1, PTPN1, PTPRZ1, PURB, QRICH1, RABL6, RAC1, RACK1, RALGPS2, RANGAP1, RANGRF, RAP1GDS1, RARB, RASL12, RBAK, RBBP4, RBBP6, RBBP9, RELA, RER1, RIC1, RIC8B, RITA1, RNF130, RNF6, RP9, RPA1, RPF1, RPL12, RPL17, RPL18, RPL21, RPL27A, RPL36, RPL37, RPL5, RPLP2, RPRD2, RPS19BP1, RPS2, RPS24, RPS28, RPS6KB2, RPUSD1, RSBN1L, RTCB, RTL6, RTN4R, RUMY3, RUNDC3A, RUSF1, RUVBL2, S100A3, S100A7, S100A8, S1PR3, SAE1, SCAF11, SCD, SEC13, SEC23IP, SECISBP2L, SELP, SENP1, SENP3, SEPHS1, SEPTIN9, SERAC1, SERINC3, SERPINA5, SETX, SFPQ, SFTPC, SFTPD, SGF29, SIKE1, SIRPG, SIRT6, SLC15A4, SLC25A15, SLC25A4, SLC25A46, SLC3A2, SLC5A10, SLC68A1, SLC9A7, SMAD4, SMARCA4, SMARCA5, SMCHD1, SNRPC, SNX6, SP100, SPATA2L, SPINDOC, SPOP, SPRY4, SRA1, SRP72, SRPK1, SRSF12, SRSF7, STAM2, STK11, STK35, STK40, STX17, STX2, SUCLA2, SUN1, SUPT20H, SYNDIG1, SYNGR1, SYTL1, TBC1D23, TBK1, TCEAL3, TCEANC, TCF20, TEDC2, TENT2, TGIF2, THAP12, THAP7, THBS2, THUMPD1, TMEM101, TMEM143, TMEM198, TMF1, TOR1A, TRABD, TRIM39, TRIP12, TRMT10C, TRMT112, TSLIG3B, TTC33, TUBG1, UBAP2, UBE2A, UBE2M, UBL3, UBL7, UBR2, UBR7, UCKL1, UQCC3, UQCC4, UQCRQ, URGCP, UROS, USP28, WDCP, WDR55, YIF1A, YY1AP1, ZBED11, ZC3H11A, ZFP30, ZGPAT, ZNF100, ZNF212, ZNF230, ZNF234, ZNF286A, ZNF300, ZNF320, ZNF417, ZNF419, ZNF426, ZNF442, ZNF45, ZNF461, ZNF471, ZNF480, ZNF501, ZNF586, ZNF610, ZNF616, ZNF708, ZNF808, ZNF85

Column: 12957_2026_4546_MOESM3_ESM.csv--Unnamed_8
Genes (662): AAMDC, ABCA5, ABI3, ABI3BP, ABR, ABTB1, ACOX3, ACTMAP, ACVR1B, ADAMTSL2, ADAP2, ADCK5, ADGRD1, ADHFE1, ADIPOR1, ADSL, ADSS2, AFAP1L2, AFF4, AGO3, AGPAT2, AGTRAP, AHNAK, AKT1S1, ALDH16A1, AMFR, AMMECR1L, ANGPT1, ANGPTL1, ANKHD1-EIF4EBP3, ANKRD26, ANKRD39, ANPEP, AP1G2, AP3B2, AP4E1, AP5B1, APEX2, API5, APMAP, APOL2, AQP11, ARFGAP2, ARFIP2, ARID4B, ARL10, ARL5A, ARMC5, ARMCX3, ARPC2, ARRDC5, ARV1, ASH1L, ATF6, ATMIN, ATP1B2, ATP6AP2, ATP6V1C1, ATP6V1F, ATP8B4, ATXN3, ATXN7L3, B2M, BAALC, BCL6B, BCORL1, BDH1, BEST4, BEX2, BGN, BICRA, BKGD, BLOC1S3, BNIPL, BRD1, BRD4, BTF3, BTN3A1, BUD31, BZW1, C12orf57, C16orf89, C16orf95, C19orf25, C1orf216, C1orf226, C1orf56, C2CD2L, C2CD3, C2CD5, CABIN1, CAMKMT, CAMLG, CAP1, CAPZA2, CARMIL3, CARS1, CASTOR2, CBL, CBY3, CCDC102A, CCDC107, CCDC167, CCDC25, CCDC47, CCDC90B, CCL26, CCL4, CCNB2, CCS, CCZ1B, CD164, CD69, CD99L2, CDC25A, CDC42, CDC42EP2, CDK11B, CDK17, CDRT4, CELF1, CENPA, CENPV, CEP170B, CEP192, CEP83, CEPT1, CFAP36, CGNL1, CHCHD3, CHCHD6, CHD4, CHM, CLASRP, CLDN5, CLIP1, CMC1, CNEP1R1, CNOT3, CNOT9, CNTN4, CNTNAP3, COCH, COG8, COL10A1, COL18A1, COMMD6, COMP, COPS7A, COX10, COX15, COX5B, CPEB4, CPSF6, CPT1B, CREB3L4, CREB5, CRTC2, CSNK2B, CTSO, CXCL11, CYP1A1, CYP27C1, DAXX, DBN1, DCTN2, DCTPP1, DCUN1D3, DDI2, DDX20, DDX21, DENND6A, DEXI, DHX36, DIP2C, DISP1, DLAT, DLX5, DNAJC8, DNPEP, DOK2, DPH1, DPP8, DPY19L1, DTHD1, DUSP15, DUSP6, E2F5, EBLN2, EEF1AKMT2, EFHD1, EFNA5, EIF3B, EIF3C, EIF3D, EIF4EBP3, EIF5A, EIF6, ELAC2, ELOVL6, ENTHD1, EPC1, ERI1, ETS1, ETV3, EVI5, EXOSC4, FAAP100, FABP4, FAHD1, FAM114A2, FAM168A, FAM222B, FASTK, FASTKD1, FAU, FBXL14, FBXO11, FBXO28, FBXO38, FBXO42, FBXW8, FCER2, FCGR1A, FCRL5, FIP1L1, FIRRM, FLG, FLRT3, FMR1, FNTB, FOXJ3, FOXM1, FPR2, FSD1, FYCO1, GAD1, GAPDHS, GCH1, GDPGP1, GFPT1, GGA1, GID8, GLOD4, GM2A, GMFB, GMPR2, GNA11, GNPTAB, GOLPH3, GOSR1, GPN3, GPR143, GPRASP2, GRAP, GRK4, GSPT1, GTF2E2, GUCY1A1, GZF1, H2BC15, H2BC21, H3-3A, H4C8, HACD3, HADHA, HDGFL2, HELLS, HELQ, HERC6, HINT2, HJURP, HKDC1, HLA-DRB1, HMBS, HNRNPA1, HOXA1, HOXA11, HOXB2, HOXD10, HOXD13, HS3ST3B1, HSDL2, HSP90AA1, HSPA5, HYI, IFI27L1, IFIH1, IFT20, IFT70A, IGFBP3, IL24, IMPDH2, INHBA, INKA2, INVS, IP6K1, IPO5, IPO9, IQCE, IQGAP1, IRF7, IRF8, IST1, JAM2, JCHAIN, KCNG3, KCTD18, KIAA0753, KIDINS220, KIF12, KIF15, KLC1, KRABD3, KRT14, LASP1, LDLRAP1, LETM1, LETM2, LHX4, LIN7A, LLPH, LMBR1, LTB4R, LTBP3, LTK, LTV1, LUC7L3, LYRM4, LYZ, MACROD1, MAD1L1, MAFF, MAGEA1, MAIP1, MAP3K4, MAPK1, MAPK12, MAPK8IP3, MAPKAPK2, MAPRE1, MBD4, MCAT, MDH1B, MECR, MEGF9, MEX3D, MICAL1, MICAL2, MITF, MOB3B, MORC4, MOSMO, MPHOSPH9, MPLKIP, MRPL1, MRPL10, MRPL22, MRPL28, MRPL50, MRPS16, MRPS18A, MRPS24, MRPS28, MRPS6, MSI2, MT-CYB, MT-ND4L, MT1A, MTDH, MTMR12, MTMR3, MTO1, MTOR, MXI1, MXRA5, MYH9, MYNN, MYO1D, MYSM1, MZT1, NAA10, NAA30, NAB1, NANS, NAV3, NBPF11, NCKAP1L, NCSTN, NDUFA11, NDUFA13, NDUFA6, NDUFAF3, NDUFB1, NDUFB4, NECAB2, NEK3, NFIA, NHLRC2, NMRAL1, NOL11, NOL6, NPC1, NR2F6, NRGN, NSMCE3, NUDCD1, NUP188, NUP54, NUP58, NUSAP1, NVL, NXPH3, OGDH, OMD, ORC4, OTUB1, OTUD4, OTUD6B, PAAF1, PABIR1, PAICS, PARN, PCDHB11, PCDHB12, PCDHB4, PCMT1, PDCD10, PDE9A, PDK3, PDSS1, PEBP1, PFDN2, PHF13, PHIP, PHKA2, PI3, PI4KB, PIERCE1, PIGU, PIH1D1, PILRA, PLA2G15, PLA2G5, PLCE1, PLCH2, PLEC, PLEKHA2, PLEKHB1, PLEKHF2, PLK3, PLXDC1, PNPLA2, PNPO, PNRC1, POC1A, POFUT2, POLD1, POLR2A, POLR2J3, POLR3H, POR, POT1, PPA1, PPM1J, PPP1R11, PPP1R26, PPP1R3G, PPP1R8, PPWD1, PRELID1, PRELP, PRH1, PRKACB, PRPF31, PRPF4, PRPF6, PRPSAP2, PRR12, PSMC5, PSME1, PTMS, PTPN23, PTPN6, PWWP2B, QDPR, QSER1, R3HDM1, RAB11FIP3, RAB29, RAMAC, RASSF1, RBBP7, RCC1L, RFC2, RFC3, RFXANK, RHBDD2, RHBDD3, RIC1, RIF1, RIN1, RMC1, RNASEH2B, RNF4, RNF6, RNF7, RPA3, RPL12, RPL14, RPL36, RPS13, RPS19, RPS27L, RPS4Y1, RPS7, RRP15, RSU1, RTF1, S100A14, S100A7, S100PBP, SAC3D1, SAMD9L, SAMM50, SCGB3A1, SCIMP, SCNM1, SCP2, SDAD1, SEC23IP, SENP7, SERINC1, SERPINB8, SERPINH1, SEZ6L2, SF3B1, SH2B3, SIRAL1, SIRPG, SIRT6, SIVA1, SKIC8, SLC23A2, SLC24A4, SLC35A4, SLC39A7, SLC61A1, SLC71A2, SLC9A1, SLC9D1, SMAD4, SMARCC1, SMC6, SMIM12, SMIM13, SMIM19, SMIM26, SNAPC3, SNX12, SNX17, SNX20, SNX27, SNX6, SP1, SP140, SPATA2, SPPL3, SREK1, SRF, SRSF1, ST7L, STARD3, STRAP, STUB1, STX10, SUCLG2, TAF11, TAF5L, TAF8, TBP, TCEAL4, TCF4, TCHP, TEAD3, TESK2, TFDP1, TGS1, THAP5, TIGD6, TIMM10, TIMM8A, TK1, TMED5, TMEM94, TMF1, TONSL, TOPORS, TP53TG5, TPD52L2, TRAPPC1, TRAPPC10, TRAPPC11, TRIM52, TRMT2A, TRPS1, TSLIG3C, TSSC4, TTC3, TUBA1A, TUBGCP2, TUSC2, TUT7, UBQLN2, UBR1, UBR2, UBXN1, UPF3A, USP16, USP37, USP42, USP46, USP6NL, VARS1, VPS4A, VRK3, WDR5, WDTC1, YIF1A, YTHDF1, ZBTB26, ZBTB34, ZBTB6, ZC3H13, ZCCHC18, ZFP62, ZKSCAN7, ZMYM2, ZNF132, ZNF223, ZNF322, ZNF416, ZNF454, ZNF470, ZNF484, ZNF486, ZNF502, ZNF511, ZNF517, ZNF549, ZNF552, ZNF562, ZNF567, ZNF616, ZNF718, ZNF726, ZNF761, ZNF780A, ZNF816, ZNF91, ZSCAN26, ZSWIM1

Column: 12957_2026_4546_MOESM3_ESM.csv--Unnamed_9
Genes (654): ABCD4, ABHD16A, ABHD6, ABI1, ACER3, ACIN1, ACTR1A, ACTR5, ADAT3, ADCY2, AEN, AGBL5, AGPAT5, AHCTF1, AHR, AK2, AKAP11, AKR1A1, AKR7A2, ALDH9A1, ALKBH4, AMER1, ANAPC16, ANGEL2, ANKFY1, ANKIB1, ANKRD13A, ANKRD13C, ANO1, ANXA2, AP3D1, AP5S1, APBB1IP, APBB3, ARFGAP2, ARHGAP39, ARHGEF1, ARPP19, ARRDC1, ATAD3C, ATAT1, ATF7, ATG16L2, ATOSA, ATP11A, ATP6V1E1, ATRAID, ATRN, AUNIP, B3GNT5, B3GNT8, BABAM1, BANF1, BBIP1, BCAR1, BCL2, BCLAF1, BDH2, BEX3, BICD2, BKGD, BLVRA, BMPER, BNIP3L, BOD1, BOD1L1, BRPF1, BTBD9, C19orf25, C19orf33, C19orf53, C1QC, C1orf159, C5orf24, C7orf25, C9orf85, CA14, CA8, CAMLG, CAPS2, CAPZA1, CARD11, CASP2, CC2D1B, CCDC191, CCDC80, CCNB1, CCR5, CCRL2, CCS, CD164, CD2, CD247, CD27, CD300A, CD81, CD84, CDC25A, CDC25B, CDK1, CDK13, CDKN2D, CDYL2, CENPA, CENPU, CENPX, CEP192, CEP55, CFI, CHMP7, CHTF18, CHTF8, CHUK, CIITA, CLCA2, CLINT1, CLTC, COG2, COL12A1, COL19A1, COPS4, COPS6, CORO1B, COX14, CPSF4, CRISPLD2, CRLF1, CSAG2, CSNK1G1, CSRNP2, CTDNEP1, CTR9, CTSW, CUEDC2, CUTA, CYB5D1, CYB5R3, CYCS, CYP1B1, CYP27A1, CYRIB, CYTIP, DAZAP1, DBNL, DCAF13, DCAF17, DCK, DCLRE1B, DCPS, DCUN1D4, DDB2, DDT, DDX1, DDX39A, DDX41, DEDD, DEGS2, DENND4C, DGCR2, DHTKD1, DHX36, DHX58, DIAPH1, DMWD, DNAAF5, DNAJB14, DPF2, DPH5, DPH6, DRG1, DUSP11, DVL2, DZIP1, EBLN2, ECHDC3, EGLN1, EHD2, EIF3G, EIF4E, EIF4G3, ELOF1, ELP5, EML2, ENDOU, ENPEP, EPHX1, EPOR, EPS15, ERC1, ERLEC1, ERP29, ESCO1, ETF1, EVA1B, EXOSC5, F2RL2, FAAH2, FAM110D, FAM131A, FAM133A, FAM135A, FAM227A, FAM76B, FAM91A1, FARS2, FASTKD1, FBXL3, FBXO5, FIGN, FKBP4, FLNA, FLNB, FLT3, FN3KRP, FNBP4, FOLH1, FOXO3B, FRG1, GADD45GIP1, GAREM1, GART, GAS2L1, GAS2L3, GATAD1, GBP1, GBP5, GDI1, GDPD1, GEN1, GLG1, GLOD4, GMFB, GNA13, GNG10, GNRH1, GNS, GOLGA4, GPAA1, GPBP1, GPD1, GPN3, GPR18, GPR65, GPR68, GREB1, GRHPR, GRPEL2, GSTM4, GSTZ1, GTF2IRD2, GTF3C1, GTPBP4, GVQW3, H2AC12, H2AC17, H2BC17, HCCS, HDGF, HEYL, HGSNAT, HIP1, HMGA1, HOMEZ, HOXA2, HOXA6, HOXB4, HOXD10, HPS6, HSPA1A, HTT, IARS2, ICE2, IFI44, IFT74, IGF2R, IGHMBP2, IGLL5, IL15RA, IL17RD, IL1RN, ILK, INF2, INPPL1, INTS1, IQSEC2, ISLR2, ISOC2, ITGA1, ITGA2, ITGB3, ITPRIP, IVNS1ABP, JAK1, KBTBD2, KBTBD6, KDM6A, KDM8, KIF1B, KIF4A, KLHDC10, KLHL30, KRTAP19-1, LAMA1, LDB1, LDHD, LGI4, LHX4, LIF, LINS1, LMBR1, LONP1, LOXL1, LOXL4, LPAR6, LRP12, LRRC23, LRRC28, LRRCC1, LSM10, LSM14A, LYRM2, MADCAM1, MAF1, MAGEL2, MAGOHB, MAN2B2, MAP1A, MAP1LC3A, MAP7D2, MAP7D3, MATR3, MCTS1, MEAF6, MECOM, MED1, MEF2D, MEGF10, MEIS2, METAP2, MFAP1, MGME1, MGST3, MLNR, MLX, MMRN2, MOB3C, MPDU1, MPV17, MRE11, MRGBP, MRM1, MRPL28, MRPL35, MRPL46, MRPS10, MRPS14, MRPS27, MRPS31, MS4A14, MS4A6A, MT-ND3, MTA3, MTDH, MTMR14, MUTYH, MXRA5, MYLIP, MYO1C, MZT1, NAA50, NAE1, NAGPA, NANOS3, NBPF11, NBR1, NCBP1, NCEH1, NCF1, NCOR2, NDUFAB1, NEDD4, NEURL2, NF2, NFYA, NHLRC2, NIPSNAP3A, NNMT, NOL12, NOL7, NPTX1, NSA2, NTHL1, NUP98, OGFR, OPA3, OR7A5, ORC2, OS9, OSBPL10, OSGEP, PACC1, PACS2, PARD6G, PARP2, PARVB, PATZ1, PBRM1, PCBP4, PCDHB3, PCDHB5, PCED1A, PCM1, PDCD6, PDGFRB, PDS5B, PEBP4, PEDS1, PGM2, PHC2, PHKB, PI4KA, PIAS3, PIDD1, PIK3CD, PLAGL1, PLEKHA5, PLEKHG5, PLK3, PLOD3, PLPP4, PLPPR4, PMM1, PMS1, PNMA6A, POFUT1, POGK, POLH, POLL, POLQ, POLR1D, POLR1H, POLR3C, POMK, POP1, POU6F1, PPA1, PPIB, PPP1R35, PPP1R8, PPP2R2A, PPP6R3, PRADC1, PRCC, PREPL, PRH2, PRKAB1, PRMT7, PRMT9, PRORP, PRPF19, PRPS2, PRR5L, PSEN2, PSMC3IP, PSMD1, PSME4, PTAFR, PTBP1, PTN, PTPN23, PYHIN1, QARS1, QSER1, RAB29, RAB37, RABEP1, RABL2B, RAD18, RAE1, RBBP4, RBM7, RBMS1, RBMS3, REV1, RFX3, RIGI, RIPK1, RNF111, RNF114, RNF214, ROM1, RPL10, RPL12, RPL14, RPL18A, RPL27A, RPP25L, RPS12, RPS27, RPS27A, RPS5, RRP36, RRP7A, RRP8, RUMY1, RUVBL2, S100PBP, SAMD1, SAMD10, SAMD9, SDF4, SDSL, SEC16A, SEC23IP, SELPLG, SENP7, SEPTIN3, SERINC5, SGCA, SGMS2, SH3BGR, SH3BP2, SIGLEC7, SIL1, SIRAL1, SLC12A4, SLC35H1, SLC40A1, SLC44A4, SLC4A3, SLC7A1, SMC5, SMIM14, SMIM45, SNAI1, SNAPC3, SNAPC4, SNED1, SNRPA, SNRPA1, SNRPD3, SNRPF, SNTA1, SNX22, SNX6, SOCS4, SPACA9, SPEN, SPG11, SPIN1, SPNS1, SPRYD3, SPTLC1, SRP9, SRSF12, SRSF2, SRSF7, SSB, SSH1, ST3GAL6, ST8SIA4, STAP1, STK11, STMN3, STX10, STX11, SUB1, SULT2B1, SV2A, SYNJ1, TAB3, TAF2, TAF3, TAF5L, TAP1, TBC1D20, TEDC1, THOC7, TIMM8B, TIMMDC1, TMEM120A, TMEM120B, TMEM126B, TMEM158, TMEM170B, TMEM177, TMEM179B, TMEM181, TMEM184B, TMEM186, TMEM214, TMEM238, TMEM39A, TMX4, TOB2, TPM4, TRIM17, TRIM23, TRMT13, TRMT6, TRMT61B, TSNARE1, TSSC4, TTF1, TTI1, TTPAL, TUBGCP3, TUG1, TXLNG, UAP1L1, UBE2R2, UBL3, UBLCP1, UBQLN1, UBQLN2, UBTD2, UBTF, USP2, UST, UTP11, UTP20, UVSSA, VCPIP1, VMA21, VMAC, WDR73, WDR74, YY1, ZBTB4, ZCCHC4, ZCCHC7, ZFAND2A, ZFP64, ZMYM2, ZNF17, ZNF211, ZNF282, ZNF283, ZNF331, ZNF362, ZNF526, ZNF527, ZNF543, ZNF547, ZNF559, ZNF646, ZNF649, ZNF652, ZNF672, ZNF682, ZNF695, ZNF708, ZNF761, ZNF808

Column: 12957_2026_4546_MOESM3_ESM.csv--Unnamed_10
Genes (679): AAR2, ABCC9, ABITRAM, ACO2, ACOT9, ACOX2, ADAT1, ADCY3, ADORA1, AFAP1L2, AGPAT1, AHSA1, AIFM3, AK8, AKAP11, AKT1S1, ALG11, ALG14, AMOT, ANAPC15, ANAPC16, ANGPT1, ANKFY1, ANKIB1, ANKRD12, ANKRD17, AOPEP, AP1AR, AP1B1, APCDD1L, ARF5, ARHGAP1, ARL2BP, ARL8A, ASB13, ASNSD1, ASXL1, ATE1, ATG2A, ATP2A2, ATP6V1F, ATP8B4, ATRX, ATXN7L3B, AUNIP, AZIN1, B3GALT9, B3GNT8, BABAM1, BANK1, BARD1, BBC3, BBS7, BCL7B, BEX4, BICC1, BLOC1S3, BLTP3A, BMERB1, BMPER, BNIP2, BOD1, BRAP, BRD8, BRPF1, BRWD1, BRWD3, BTBD2, BUD13, C17orf100, C1QBP, C2CD5, C5orf24, C9orf72, C9orf78, CADM4, CAMSAP2, CARD19, CARNMT1, CBFB, CCDC126, CCDC59, CCL13, CCL14, CD1D, CD200, CD27, CD72, CDC25C, CDC6, CDH24, CDK19, CDK8, CDK9, CDRT15, CENPM, CEP44, CEP83, CETN2, CETP, CFAP45, CFAP68, CFL1, CHAC1, CHID1, CHKA, CHLSN, CHMP4B, CHODL, CHUK, CIAO2A, CIRBP, CLASRP, CLDN14, CLK2, CLN6, CLUH, CNNM4, COG5, COL12A1, COL22A1, COL6A3, COX11, COXFA4, CPAMD8, CPED1, CPNE1, CPNE5, CREBZF, CRMP1, CRTC2, CSF2RB, CSNK1E, CSPP1, CTAG2, CTPS1, CTR9, CTSB, CTTNBP2NL, CUX1, CWC15, CWF19L1, CXorf38, CYB5R1, CYP51A1, DAP, DCAF5, DCTPP1, DDOST, DDX6, DDX60, DENND1A, DENND4A, DENND5B, DEPDC1, DERL1, DERL3, DIS3L, DISP2, DLC1, DLX6, DNAJC16, DPCD, DPP9, DSEL, DTX2, DUSP23, EAPP, EDNRA, EEF2, EGFLAM, EIF1, EIF5B, ELAC2, ELAPOR2, EMC1, ENOSF1, ENTPD4, ENTREP3, EOGT, EPN1, EPS15, EPSTI1, ERI1, ERICH2, ESR1, ETNK1, ETV4, ETV5, FAM193B, FAM53A, FANCC, FANCE, FARP1, FASN, FBXL18, FBXL20, FBXL6, FBXO28, FCHSD1, FCRLB, FDX2, FGR, FHIP1B, FLACC1, FLVCR1, FNBP4, FNDC1, FOXJ3, FOXN2, FTH1, FUBP3, FUCA2, FURIN, FXYD5, G2E3, GABPB1, GANAB, GCAT, GDAP2, GDNF, GDPD5, GIMAP1, GLI4, GLO1, GLRB, GLT8D2, GMDS, GMPR2, GNA15, GOLGA4, GOSR1, GPAA1, GPAT4, GPI, GPN2, GPNMB, GPS2, GSR, GTPBP2, GZMB, H2BC13, H2BC18, HCK, HDHD5, HEATR3, HENMT1, HERPUD1, HIC2, HIVEP3, HK3, HLA-A, HLA-DMB, HLA-DQB1, HLA-DRA, HNRNPA1, HNRNPA3, HOXA10, HOXB7, HPGDS, HS6ST2, HSH2D, HSPA13, HSPBAP1, HTATSF1, IARS2, IBA57, ID3, IER5L, IFIT3, IFNGR2, IFNLR1, IGFBP5, IGFBP6, IGHMBP2, IKZF3, IKZF4, IL10RA, IL6ST, INTS10, IQCK, IRF2BP2, ISLR, ITGA7, ITGAX, ITGB1, ITIH6, JAG2, JRKL, KCNE3, KDM4A, KIAA0232, KIF20B, KIF26B, KIF3C, KIF4A, KIRREL1, KLF16, KLF6, KLF9, KLHDC10, KLHL12, KNSTRN, KRT17, L3MBTL2, LCMT2, LDHB, LIN37, LIN9, LIPM, LONP1, LPCAT3, LRRC15, LRRC3, LSM4, LSM6, LTA4H, LTBP4, LUZP1, LYPLA1, LYRM2, LYSMD1, M6PR, MAD2L2, MAGEA12, MAGIX, MAMLD1, MARCHF9, MARF1, MATCAP2, MB21D2, MBLAC1, MCM5, MED25, METTL26, MICOS13, MMP24, MMRN2, MMUT, MOGS, MOXD1, MPG, MRC1, MRPL12, MRPL21, MRPL35, MRPL37, MRPL43, MRPS31, MRPS6, MT-ND2, MTHFS, MTMR1, MTPAP, MTRF1L, MX1, MXI1, MYEF2, MYO19, MYO9A, N4BP1, NAA50, NACC2, NADK2, NBEAL1, NCKAP1L, NCKIPSD, NCR3, NDUFAF5, NDUFB9, NDUFS6, NECAB3, NEIL1, NEK11, NELFA, NELFCD, NEMF, NET1, NEU3, NFAM1, NFATC2, NHLRC2, NICN1, NKAPD1, NKTR, NLRC3, NMD3, NNAT, NNMT, NOL6, NOP16, NOTCH3, NPDC1, NRDE2, NTHL1, NUB1, NUDT18, NUS1, OASL, OLA1, OLFML3, OR7C1, ORMDL2, P2RY11, P3H4, PAEP, PAFAH1B3, PANK2, PAPSS1, PARP14, PARP6, PARVG, PAX5, PCBD1, PCDH9, PCDHB13, PCDHB8, PCDHB9, PCGF6, PCMTD1, PDPK1, PDS5A, PDZD7, PECAM1, PEX1, PEX39, PGAP4, PGCKA1, PHF3, PHF8, PIP4K2C, PISD, PITHD1, PKP1, PLCE1, PLEKHA3, PLEKHF2, PLEKHG2, PLIN4, PLPP6, PMP2, PMP22, PNKP, PNPLA3, POLR1E, PPARGC1A, PPCDC, PPFIBP1, PPID, PPP1R18, PPP6C, PRDX5, PRICKLE4, PRKRA, PROB1, PRPF31, PRPF38B, PRR14, PRUNE1, PSMB5, PSMD13, PSME1, PSMF1, PTCD3, PTPDC1, PTPN9, PTRH2, PTRHD1, PXDNL, PXMP4, PYCR2, RAB31, RAB32, RAB4A, RAB5C, RABGEF1, RAD23A, RAET1G, RAPGEF1, RAPGEF5, RASL11A, RAVER1, RB1, RBBP4, RBM26, RBM27, RBM48, RCBTB2, RCOR3, RESF1, RETREG3, RETSAT, RFX3, RILPL2, RIN3, RNF175, RNF214, RNF216, RNF5, RNGTT, RPL14, RPL17, RPL27A, RPLP2, RPS10, RPS11, RPS15A, RPS20, RPS6KB1, RPSA, RTN2, RWDD2B, RXRB, RXYLT1, SACM1L, SAP25, SAP30, SARS2, SCAMP3, SCAMP5, SCFD1, SCO1, SDR39U1, SELENOH, SELENOK, SETD1B, SFTPD, SFXN1, SGO2, SHISA4, SIRPA, SKIC3, SKIL, SLAMF7, SLC22A31, SLC25A35, SLC26A1, SLC27A3, SLC2A11, SLC35E4, SLC35F6, SLC38A5, SLC43A3, SLC45A2, SLC45A3, SLC4A2, SLC6A17, SLC7A4, SLIT2, SMARCA5, SMG7, SMIM12, SMPD1, SNAP23, SNORC, SNRPC, SOCS4, SP3, SPATA12, SPECC1L, SPMIP1, SPRYD4, SPSB3, SPTY2D1, SRP72, ST6GALNAC5, STARD7, STIP1, STK16, STRBP, STX12, SUN2, SUPT3H, TAB3, TAF1A, TAF2, TAOK2, TASL, TBC1D12, TBC1D19, TBX1, TCEA2, TCEAL1, TCEAL3, TENT5B, TFG, THAP5, TIMM17A, TIMM44, TM2D2, TMED5, TMEM11, TMEM117, TMEM121, TMEM147, TMEM165, TMEM208, TMEM256, TMOD3, TMSB4Y, TP53RK, TPP2, TPSAB1, TRAPPC12, TRIM23, TRIM39, TRIM44, TRMT10B, TRMT6, TRO, TSHZ3, TSLIG1, TSPAN6, TTC1, TTC13, TTC24, TTC27, TTLL12, TUBB, TUT1, TXN2, UBAC1, UBB, UBE2B, UBE2D4, UBE2G2, UBE2V1, UBN1, UPF1, UQCRQ, USP33, USP37, USP4, USP5, VAPB, VCAN, VMP1, VPS26B, VPS28, VPS37B, VPS52, WBP4, WDR75, WSB2, XPA, XRCC2, YRDC, YWHAQ, ZBED4, ZBTB39, ZBTB6, ZDHHC11, ZDHHC21, ZFAND5, ZFP3, ZFPM1, ZFYVE9, ZIK1, ZNF197, ZNF2, ZNF224, ZNF233, ZNF385C, ZNF414, ZNF43, ZNF432, ZNF439, ZNF493, ZNF512B, ZNF540, ZNF550, ZNF557, ZNF566, ZNF587, ZNF614, ZNF667, ZNF75D, ZNF853, ZZEF1

Column: 12957_2026_4546_MOESM3_ESM.csv--Unnamed_11
Genes (623): A4GALT, ABCA1, ABCC10, ABL1, ACAT1, ACTG2, ACVR2B, ADCY4, ADGRF5, ADHFE1, AFMID, AGL, AGO4, AGPAT5, AHCTF1, AHR, AIG1, AK2, AKAP12, ALDH1A3, ALKBH7, AMD1, AMDHD2, ANAPC2, ANGPTL1, ANKHD1-EIF4EBP3, ANKRD33B, ANP32B, ANXA11, AP2S1, APOBEC3A, APOL6, ARHGAP21, ARHGEF12, ARHGEF2, ARL10, ARL6IP1, ARMC1, ATE1, ATP11C, ATP1B3, ATP5F1B, ATP5F1D, ATP6V0D2, ATP6V1G1, ATRAID, AVEN, AVIL, AVPI1, AZIN1, B4GALT3, BAMBI, BATF3, BBS12, BCL2, BCORL1, BEGAIN, BIVM, BLOC1S1, BMP1, BNIP1, BOLA2-SMG1P6, BRF1, BUD13, C16orf89, C1QBP, C1QL4, C20orf96, C2CD4D, C9orf72, CAP1, CCAR1, CCDC138, CCDC159, CCDC47, CCDC85C, CCDC86, CCDC91, CCNDBP1, CCR7, CD24, CD247, CD2BP2, CD300C, CD5, CD53, CD68, CD72, CD81, CDC23, CDC45, CDH24, CDK13, CDK16, CDK18, CDK8, CDRT4, CENPI, CFI, CGNL1, CHIC1, CHST12, CHSY1, CLHC1, CLN8, CNEP1R1, CNOT4, COL1A2, COMMD9, COMT, COPS6, COQ7, COQ8A, COX19, CPLANE1, CPSF3, CRAT, CRBN, CREBZF, CRYGS, CSF1, CSNK1A1, CTHRC1, CTPS1, CTXN1, CUEDC1, CUL3, CUTC, CWF19L1, CYSTM1, CYTH4, DAB2, DAP3, DCBLD1, DCHS1, DCST1, DDTL, DDX23, DDX25, DDX55, DEAF1, DEK, DENND4A, DHPS, DHX16, DIPK1C, DMD, DNAAF9, DNAJB12, DNAJC5, DNAJC9, DNASE2B, DOT1L, DUSP15, DUSP9, DVL2, DYNC2LI1, ECE1, ECT2, EDNRA, EEF1D, EGFL6, EGFL8, EHBP1, EID2B, EIF1AD, EIF3B, EIF3J, ELF1, ENKD1, ERFL, ERMP1, ERRFI1, ESAM, ESCO1, ETNPPL, EVC2, EVI2B, EXOSC10, EXOSC5, FAF1, FAM76B, FAM78B, FAP, FARSB, FBP2, FBXL12, FBXL6, FBXO42, FBXO9, FDXR, FIBP, FIP1L1, FKBP5, FNDC3A, FOXC2, FOXD1, FOXJ2, FOXJ3, FTO, FUZ, FZD1, G2E3, G3BP2, GABBR1, GARNL3, GBP1, GLMN, GLYR1, GNG7, GOLGA2, GON7, GPLD1, GPSM2, GRINA, GRK6, GSDMA, GSS, GTF2H1, GUCY1A1, GUSB, H2AC14, H2AC8, H2BC21, HAP1, HAPLN2, HAVCR2, HDGF, HELB, HELQ, HIC1, HLA-DOB, HLA-DQA2, HMGB2, HOXB5, HOXB9, HP1BP3, HSD17B1, HSD17B14, HSPA6, IARS1, IFI6, IFT43, IKBKG, IKZF3, IL18BP, IPO9, IRAK1BP1, IRF7, ITGA11, ITGA2, ITGAL, ITGAM, ITSN1, IVNS1ABP, JPT1, KANSL1, KAT8, KBTBD4, KIF27, KIF2C, KIFAP3, KIT, KLF9, KLHL22, KLHL28, KPTN, KXD1, L1CAM, LAMP2, LANCL2, LAP3, LARP4B, LCLAT1, LDHB, LEPR, LGALS3, LIFR, LILRA6, LILRB4, LIN7A, LIPT2, LONP2, LRP12, LRRC15, LTAP1, LUC7L3, LYPD3, LYPLAL1, MAFF, MAN1A1, MAP1B, MAP3K2, MAP3K7, MAPK4, MAPK8IP1, MARK2, MATN4, MBD6, MCM10, MCMBP, MDK, MEAF6, MED1, MED16, MESD, METTL4, METTL6, MEX3B, MEX3D, MFNG, MIEF1, MINDY2, MKS1, MLXIP, MMP16, MPDZ, MROH1, MRPL21, MRPL32, MRPL4, MRPL41, MRPL50, MRTFA, MSH3, MT-ND6, MTCL2, MTFMT, MTHFD2L, MTREX, MXRA8, MYBL1, MYOF, MYT1, MZB1, NAA60, NACAD, NAPRT, NBR1, NCAPD3, NCKIPSD, NCOA6, NCOR1, NDE1, NDUFA9, NDUFAF5, NDUFAF7, NDUFV1, NEDD9, NEMF, NEURL4, NGFR, NINL, NIP7, NIPSNAP1, NIT1, NKX3-2, NMB, NMD3, NMI, NOP14, NPRL3, NPTX2, NUCKS1, NUDT14, NUDT9, NUMA1, NUP58, OBI1, ODF2, ORAI3, OSGEP, OTUD1, PAK1IP1, PARK7, PARP9, PARPBP, PBDC1, PCBP2, PCBP3, PCDHB14, PCGF1, PCM1, PDE4D, PES1, PHF5A, PIGBOS1, PIM2, PIP5K1B, PITPNC1, PLBD2, PLD2, PLEK, PLEKHG1, PLEKHJ1, PLP2, PMS2, PNPLA8, PNPO, POLQ, POMGNT1, POU2F1, PPIL4, PPM1H, PPP1R9A, PPP2CB, PPP4R3A, PPP6R1, PRIM2, PRPS1, PRSS27, PRSS35, PSMC3, PSMC4, PSMD7, PTCD3, PTCH1, PURA, QNG1, QPCTL, RAB11FIP1, RAB13, RAB25, RAB38, RAB6A, RABGAP1, RAD54L, RAMP1, RASA3, RBCK1, RBKS, RBMX2, RCC1L, RCCD1, RFC1, RFX1, RFX5, RFX8, RGCC, RGS10, RNF167, RNGTT, RPL15, RPL22L1, RPL27A, RPL7L1, RPN2, RPP21, RPS10, RPS13, RPS14, RPS25, RPS4X, RPS6, RRP9, RTN4, RUSC2, RXRG, SCARA5, SCG5, SCYL2, SDAD1, SDF2, SEC24B, SEC61A1, SEC62, SEM1, SETD2, SF3A1, SGCB, SH2D3A, SHQ1, SIRAL2, SKIC2, SKIC3, SLAMF9, SLC12A8, SLC25A11, SLC25A6, SLC30A6, SLC38A3, SLC38A5, SLC46A1, SLC67A2, SLC9A8, SMARCE1, SMIM3, SMPD2, SMU1, SMYD2, SNRPD2, SNU13, SNX30, SNX32, SNX5, SOCS6, SOX12, SOX13, SP2, SPATA17, SPATA2L, SPRING1, SPRR1A, SPRYD7, SPSB2, SPTY2D1, SREBF1, SREK1, SRRT, SRSF10, SRSF2, ST3GAL4, ST8SIA4, STAC2, STARD3NL, STC2, STK3, STRADB, STS, STX1B, STXBP3, SUMO3, SURF4, SYDE1, SYVN1, TATDN3, TBC1D16, TBL2, TCEAL1, TCEAL9, TET1, TGS1, THAP12, THAP9, TM2D1, TMA16, TMEM123, TMEM187, TMEM230, TMEM63B, TMEM97, TNFRSF17, TNFSF18, TNIP2, TNRC6B, TOE1, TOM1, TOMM20, TOMM22, TOMM5, TPD52L2, TPP2, TRAM1, TRAPPC10, TRAPPC2L, TRIM23, TRIM32, TRIM62, TRMT44, TRPC1, TSACC, TSC2, TSC22D1, TSR1, TTC1, TTC31, TTL, TUBB2B, TUSC1, TWNK, UBE2R2, UBE2Z, UBE3A, UBL5, UBR7, UBXN11, UNC5C, UNG, USF2, USP30, UVRAG, VEGFC, VPS33B, WDR37, WIPI2, WNK4, XIAP, YWHAB, YWHAH, ZBED8, ZBTB17, ZBTB49, ZDHHC1, ZFAND2B, ZFAND6, ZFHX3, ZFP28, ZFYVE9, ZMAT5, ZNF235, ZNF253, ZNF267, ZNF300, ZNF335, ZNF345, ZNF415, ZNF420, ZNF45, ZNF551, ZNF646, ZNF680, ZNF696, ZNF714, ZNF746, ZNF75A, ZNF763, ZNF776, ZNF787, ZNF791, ZNF891, ZSCAN12, ZSCAN16, ZSCAN2

Column: 12957_2026_4546_MOESM3_ESM.csv--Unnamed_12
Genes (579): ABHD18, ABHD3, ACAD10, ACAN, ACAP2, ACVR1C, ADCK5, AGO4, AGPAT4, AIF1, AKR7L, AKT2, AMBRA1, AMN1, ANKRD12, ANKRD52, ANTKMT, ANTXR1, AOAH, AOC3, AP5M1, APBA1, ARF5, ARFIP2, ARHGAP42, ARL11, ARL4A, ARPP19, ATG9A, AUH, BACH1, BAG4, BANK1, BECN1, BEX2, BID, BIVM, BPNT2, BRAP, BTAF1, BTBD6, BTNL9, BTRC, C10orf90, C11orf21, C12orf60, C16orf95, C17orf75, C1QTNF1, C1orf174, C2CD4C, C5AR1, C6orf132, C8orf88, CAB39, CACFD1, CACHD1, CACNA2D4, CAMKK2, CAMSAP2, CAMTA1, CASP3, CASP6, CATSPER1, CCDC102A, CCDC137, CCDC167, CCDC171, CCDC66, CCDC97, CCL3L1, CCP110, CCR2, CD151, CD1D, CD276, CD5, CD6, CD74, CDC16, CDC26, CDC42EP2, CDC6, CDCP1, CEBPZOS, CELF2, CENPB, CEP85L, CFAP69, CHCHD10, CHD1L, CIAPIN1, CILP, CKAP4, CLDN12, COG5, COL14A1, COL17A1, COL4A2, COL4A5, COL9A3, COMMD7, COPS4, COQ6, CPAP, CPNE8, CPSF7, CRBN, CSAG3, CSPG4, CST3, CYB561A3, DAZAP1, DAZAP2, DCAKD, DCP2, DCTN2, DDA1, DDX5, DEPDC1, DEPDC5, DEPTOR, DES, DGCR6, DHX58, DNAAF4, DNAH14, DNASE1L2, DNM3, DOCK11, DOP1A, DRC8, DUS2, DUSP12, DVL1, DYRK4, DZIP1, E2F3, ECH1, ECHS1, ECI2, ECSIT, EDC3, EFR3A, EIF2AK2, EIF2B1, EIF2B5, EIF3K, EMC8, EMILIN3, ENPP2, EPC2, EPYC, ERGIC2, ERP27, ESPL1, EVA1C, EVI2B, EYA2, FAHD2B, FAM181B, FAM20C, FBH1, FBL, FBLN2, FBXL20, FBXO24, FBXO4, FBXW11, FCGR3B, FCRL2, FDFT1, FKBP3, FKBP9, FOLR2, FOXN2, FSD1L, FZD5, GABPB1, GATAD2A, GBP2, GCA, GEM, GLRB, GLRX5, GMFB, GNA11, GNG5, GOLM2, GPN2, GPN3, GPR135, GPRIN1, GPS2, GTF2H1, GTF2H4, H2AZ1, H3C10, H4C12, HCN3, HCST, HDAC9, HEATR5B, HECW2, HELZ, HEY1, HHAT, HMGB3, HNRNPC, HNRNPD, HOXA2, HPS1, ICMT, IGSF8, IL11RA, IL17RD, INPP5D, INPP5E, INTS10, INTS4, INTS6, IPO4, IQGAP1, IRF8, IRX6, ISG15, ITGA2B, ITGBL1, ITIH6, JADE1, JADE3, JAGN1, JAK1, JAK2, KCNH1, KCNK7, KIAA0319L, KIAA0930, KIFC1, KLC2, KLHL12, KLHL28, KREMEN2, KRR1, LAMP2, LAMTOR1, LARGE2, LDAH, LEKR1, LEPROTL1, LILRB3, LIN37, LMF2, LMOD1, LPAR1, LPCAT4, LRIG2, LRIG3, LRRC45, LRRC46, LRWD1, LZTS2, MAD2L1, MAD2L1BP, MAGEA6, MAGI3, MANF, MAOB, MAP3K20, MAPK9, MC1R, MCFD2, MCMBP, MEAF6, MED14, MED26, MEGF6, MEN1, METTL26, MEX3A, MICU2, MIMS1, MMP7, MMRN1, MND1, MOSPD3, MPC2, MRE11, MREG, MRPL16, MRPL22, MRPL30, MRPS17, MRPS18A, MRTO4, MSANTD3, MT-ND1, MTCH2, MTFP1, MTG2, MTMR9, MYCBP2, NAPB, NAPRT, NCAPD3, NCAPH, NCBP1, NCF2, NCOR2, NCS1, NDN, NDST1, NDUFAF7, NDUFS7, NEMF, NFASC, NFIL3, NFKBIL1, NHEJ1, NID2, NMRK2, NR3C1, NRDC, NRP1, NSMCE4A, NT5E, NTRK2, NUDT1, NUFIP2, NUP155, NUP54, NUP58, OAS2, OGFOD1, OLIG1, OMD, ORC3, ORC4, ORMDL3, OXR1, OXT, PABIR1, PABPC1, PAGR1, PARN, PARP14, PARP15, PCBP1, PCDHB2, PCDHB4, PDCD6IP, PDS5B, PELP1, PEX1, PFN1, PGAP6, PGGT1B, PHACTR1, PI3, PIAS4, PICK1, PIERCE1, PIGB, PIGC, PIGU, PIH1D1, PIK3CA, PIN4, PIP5K1A, PIR, PJA1, PKIA, PLA2G12A, PLA2G2C, PLAGL2, PLEKHO2, PLPP6, PNOC, POLDIP2, POLR1E, POLR3H, PORCN, POU3F3, PPFIA1, PPIL4, PPP1R15B, PPP1R1C, PPP1R3D, PPP2R1A, PPP2R1B, PPP2R5D, PPT1, PRAC2, PRCC, PRICKLE2, PROCR, PSME2, PSMG3, PTCHD4, PTPRU, PUDP, PURA, PYGO2, RAB11B, RAB11FIP2, RAB15, RAB17, RABIF, RAD23A, RAD23B, RAD54L, RALA, RALB, RALGAPA2, RAMAC, RBM48, RBPMS, RCOR1, RFPL2, RHPN1, RIPOR2, RNF215, RNF38, RPA1, RPGRIP1L, RPL13A, RPL26, RPL28, RPL3, RPLP1, RPS10, RPS3, RRM2B, RSBN1L, RTF2, RUNX3, S100A9, S1PR3, SAC3D1, SAMD13, SAMM50, SART1, SASH3, SC5D, SCAMP1, SCAP, SEC62, SECISBP2L, SIL1, SIN3A, SKIC3, SLAIN2, SLC19A1, SLC25A34, SLC33A2, SLC35C1, SLC35E1, SLC41A2, SLC4A3, SLC5A10, SLC71A1, SLC7A5, SMC4, SMC5, SMG6, SMKR1, SNX5, SPART, SPATA24, SPEN, SPIN2B, SPIRE1, SPRY4, SPTAN1, SRRD, SSBP1, SSH3, SSNA1, ST14, STARD9, STC1, STON1, SULT1A1, SUN1, SUN3, SUPT6H, SUPV3L1, SYNJ1, SYTL1, SZRD1, TAF8, TAFA3, TAOK2, TARBP1, TARS2, TBPL1, TCF20, TCP1, TEAD1, TENT5A, TFDP1, THRB, TIMCC, TLE5, TLNRD1, TMEM102, TMEM184B, TMEM221, TMEM51, TMEM53, TOM1L2, TOR1A, TOR1B, TRAPPC5, TRAPPC6A, TRIM21, TRIR, TRMT13, TSFM, TSPAN9, TSR1, TSTD2, TUBB2A, TUBD1, TUBGCP6, TWF2, UBB, UBC, UBE2S, UBE2T, UBTF, UEVLD, ULK3, USP1, USP35, USP36, USP37, VANGL2, VBP1, VCL, VCPIP1, VDAC3, VPS9D1, WASF1, WASF2, WASHC1, WDR1, WDR12, WDR25, WFS1, XPO5, XRCC6, XRRA1, YIPF3, YTHDF1, ZBED8L, ZFHX4, ZFP90, ZHX3, ZNF181, ZNF230, ZNF256, ZNF30, ZNF431, ZNF506, ZNF528, ZNF564, ZNF585A, ZNF688, ZNF70, ZNF738, ZNF780A, ZNF780B, ZNF784, ZNF880, ZNF93, ZNG1A, ZSCAN16, ZSCAN26
